Paper: PMC4449899
Gene lists read by software from the paper's tables and supplementary files (Rummagene). Names were converted to human gene symbols, whatever the organism studied; row order is not kept.

Column: BMRI2015-870123.nxml--Abbreviation
Caption: To date, more than 20 Alzheimer's disease markers have been identified (**Table 1**)  Known Alzheimer's disease associated genes/variantsBIN1CLUABCA7CR1PICALMMS4A6ACD33MS4A4ECD2APHLA-DRB5PTK2BSORL1SLC24A4DSG2INPP5DMEF2CNME8ZCWPW1CELF1FERMT2CASS4
Genes (21): NME8, CASS4, CR1, MS4A4E, CD2AP, HLA-DRB5, CELF1, CD33, MEF2C, FERMT2, DSG2, PICALM, MS4A6A, ABCA7, PTK2B, SORL1, BIN1, INPP5D, SLC24A4, ZCWPW1, CLU
